Paper: PMC11425210
Source: Rummagene, which extracts columns of genes from supplementary tables. Genes are given as human symbols even where the study used another organism, and not in the table's order.

Column: ADVS-11-2310126-s001.xlsx-Fig_2-Fig_2B
Genes (15): CEBPB, E2F1, ESR1, ETS1, FOXP3, GTF2I, HNF1A, IRF2, MYC, PAX5, STAT4, TAF4, TP53, VDR, YY1
